Paper: PMC4177610
Source: Rummagene, which extracts columns of genes from supplementary tables. Genes are given as human symbols even where the study used another organism, and not in the table's order.

Column: 2050-7771-1-27.nxml--Member_type
Caption: domain, a Cys-rich domain, a cytoplasmic tail, and a Cys-His-rich domain at the carboxyl-terminus [**1**]  Official and alternative protein name of the nine PCSK membersPCSK1PCSK2PCSK3PCSK4PCSK5PCSK6PCSK7MBTPS1*PCSK9
Genes (6): FURIN, PCSK2, PCSK4, PCSK5, PCSK6, PCSK7

Column: 2050-7771-1-27.nxml--Official_name
Genes (8): FURIN, PCSK1, PCSK2, PCSK4, PCSK5, PCSK6, PCSK7, PCSK9
